Paper: PMC10206236 (part 2 of 2)
Gene lists read by software from the paper's tables and supplementary files (Rummagene). Names were converted to human gene symbols, whatever the organism studied; row order is not kept.

Column: Table_1.xlsx-SupplementaryTable5-Unnamed_2
Caption: cells were maintained in accordance with the manufacturer’s instructions, and details were provided in **Supplementary Table 1**  Click here for additional data file
Genes (671): SMAD7 NTAQ1 SLC26A11 HSPA8 BABAM2 TPD52L1 GMNC BRF1 MARVELD2 ANO6 CAMK4 SOX13 ALDH1A1 CLDN23 CYYR1 CDKN2A PITX1 TFAP2C MYBL1 EXOC3 GRHL2 PRKRA OR2S2 NUDT16L1 FGF5 CD38 FGD2 ANXA1 KLF6 CBLB GSDMC ZIM2 PMEPA1 COX7C MB21D2 ASB8 ERRFI1 POFUT3 CDYL PIAS3 FGFBP1 MAD1L1 QPCT SLC25A37 LCP1 RAD21 ZNF283 C1GALT1C1 PRUNE2 RSU1 PAQR6 HAS2 CACNA1C CDH9 LANCL2 KANK1 VPS13D ARAP3 EZH2 DAG1 ENTPD4 IGBP1C EFR3A PBK DMRT2 SREBF1 STAT6 PLPBP TRIB1 ABO NEU2 LSM6 R3HCC1 CPSF6 PTPA IPO9 NRG1 EYA1 IRF2BP2 TMEM165 OTULIN CYP2W1 OSBPL9 DNASE1L3 NHSL1 BMP7 YIPF5 CCDC28A SUSD1 PLAU ZHX3 HORMAD2 CNKSR3 ANKRD50 WDR11 FHOD3 PITRM1 FGF12 TESMIN COMMD3-BMI1 ADAMTS6 ELOVL7 CRIM1 PDK2 BMP3 ANGPTL1 H3C12 ROPN1L NFIX CXCL1 SHB RTN4 SNX18 KLLN KRT80 ZC3H3 RBBP5 SMARCA5 ACSL1 FRS2 ZC3H11B TASP1 ZNF217 PLEKHG7 LRP1 SSH1 TAB2 TM2D2 SLC4A7 TENT5A IBTK C1orf159 CCNH BBS12 RAB31 NR2F2 CUBN ZNF565 DAP ITPKA AARD WSB1 SLC39A13 IPCEF1 SUPT7L ELFN1 SLC10A7 LMO4 PTPN1 ATP2B2 BOD1L1 EIF3E DSTYK ECI2 ACTN1 TNRC6A FGF7 VGLL4 IKBKG CDC42EP3 SLC46A2 KAT6B TRIM8 AHRR EML6 NIPAL2 RCBTB2 CENPU IFT80 TIMM10 AAGAB ERFE GSN H2AC17 SAMHD1 KCNG1 SELENOP CD1D CBX5 MT2A ZNF146 RBM7 MCF2L2 ARL3 LIF DST ALCAM TPGS2 MRC1 MDFIC SUFU RNF122 RBBP8 SLC7A1 SMIM2 HRH1 ZFHX3 CHRDL2 TNFSF4 UST CILK1 DCAF4 COQ7 BSN PPP1R12A DAGLB EVL KLF7 CTIF CDH3 UGCG ZNF281 SPRY1 ANTXR2 CLIC6 ARL10 ARHGAP26 STX11 TRIM32 ETS1 HSD17B7 FAM20B RAB14 DUSP5 RTTN USP29 SARAF CEP85 QRFP NAV1 B3GNT5 LYZL1 GCNT1 BCL7C CFAP418 CNTRL DMRT1 RPS6KA2 LRRC8D SLC25A51 GSTA4 HMOX1 POLD3 IDH2 NXPE3 KCNJ15 DHRS3 FGF2 GALK2 F2R H3C2 CRYZL1 HDDC2 PARP12 HACL1 HS2ST1 TNFRSF14 DUSP4 APCDD1L ZFP36L1 PADI1 LYZL2 PEF1 NTMT1 OTOGL GLIS3 COL21A1 SLF2 ERG CD226 H4C2 ANKDD1B H2BC11 KITLG EML1 DYRK3 MED13L DCPS IFNE PPDPFL KIRREL1 KIF14 ARHGAP12 ZNF438 PF4 TFEC HES5 ESM1 PKP3 MTBP SDHA PFKM GRAMD2B BTN3A2 TRPS1 PHYHIPL ZNF391 SYNC PDGFC PIP4K2A COPZ1 PGBD5 RNF213 CDK18 ILKAP NKX3-1 NHLRC3 WNT7B SYCE1L MRPL33 ZCCHC13 RBBP6 TP63 H2AC11 NRP1 EGFR CLYBL PDCD1LG2 SNAP25 PNPT1 FGFR2 GMPPA RNLS STARD4 FAM110B STK38L BNC2 TNRC6B IFFO2 STX16 SLC22A5 MAP1LC3B2 STK38 SPATS1 TXNDC2 HMHB1 ADGRV1 TBL1XR1 GPR84 IRF1 IKZF3 OSBPL6 ZBP1 CREB1 YEATS4 FAS SLC45A1 IL15 NRDC NID1 UQCC3 MAP2K3 CSKMT MYC PARD3B CCDC3 SEMA4B KMO AZIN1 SMARCA2 CA6 KLF14 STRBP RHNO1 LOXL2 MAFA C9 VAMP4 PRDM8 KLF10 SLC2A7 AMBRA1 PDE4D UTRN DAB2 LHFPL2 C1QTNF9 LGALS3BP LINGO2 AGPAT2 DCTD WWC2 ARID2 SLCO3A1 CSGALNACT2 STC2 JADE1 AUTS2 PXDNL PRAG1 NFKBIZ RAD51B CDH1 TMEM236 SNCAIP NPFFR2 SPAG6 GPR183 BCAS1 PDIA4 LEMD1 WDR43 ZNF785 TUBE1 SVIL ITPRIPL2 PGRMC2 ADAM9 BDKRB1 SERP2 CDKN2C PHLDA1 SMG5 OBP2B NUDCD2 ASB7 GRHPR SFI1 KIAA1191 CHRNB3 FIBCD1 TRPM8 EYA2 FAM50B POLR1F COL16A1 ADAMTS3 BOD1 PADI3 TMEM217 EEF1E1 CHML HOXC12 HTR1B NCALD AUH WLS SIRPA CHMP6 ADCY8 FRMD4A XKR9 RCAN1 HMBOX1 USP44 ZNF474 DLGAP1 PLEKHF1 SMUG1 MPC1 KCNJ12 LRCH1 OR1D5 TAF1B TBXAS1 COMMD3 ABL1 MT1F ANXA2R AGO2 RAP1GAP2 ARFGAP3 SYK H4C8 COX6C PSMC3 RGS4 ARRDC3 PLEKHG4B PRP4K ANKRD12 DNAI1 GALNT2 IGF2BP3 CTAGE1 CASZ1 CXCL8 CHRAC1 MICAL2 PMFBP1 BMI1 CPM GRAP2 SLC6A1 YJU2B LAMA4 CHRM4 H2AC15 KCNS2 GPRIN2 CWC27 OTX1 INPP4B ITSN1 HMMR NNMT ITGB1 TGIF1 PLEKHG5 ADHFE1 DNAJB12 RIN2 TARS1 ADAMTS18 TNFSF18 ALDH1A3 AVPI1 H2BC17 ULK2 IFI16 RERE GDF6 BICC1 CORO1C DDIT4 LPAR6 DEPDC1B CNOT9 FERD3L TOMM20 METTL21A NIPAL1 KANSL1L ARSB PRTG ANKRD28 GBE1 FOXM1 NDUFV2 ANKEF1 BACH2 SMC3 TMEFF2 LY6K SNTB1 JRK SLC6A11 COPB2 EEA1 USP37 ATP9A PPARA SNRPE IER3 SPAAR KRR1 BPNT2 GLUD2 CEBPB C19orf12 FEZ2 MAP3K7 F2RL1 CTSO CRB2 LPIN3 C5orf63 LAMA3 RB1 CAMK1D ALDH3A1 DDR1 SPATA13 MTUS2 NPR3 LYPLAL1 GNG4 IL1RAP EIF3H ZMYND8 P3H2 NR3C1 NRP2 KSR1 CCDC198 RASA1 SIRPG EOMES ANKH NFATC2 CLOCK PAPPA DUSP29 SIX6 MGRN1 MFSD12 ITGA3 HNRNPA1 ZFHX4 ZNF326 CHIC1 PIM1 SPP2 RAI1 LYL1 TTLL10 AMELX FKBP4 SNX30 QKI EFEMP1 RSPO2 DUSP6 PCDH1 HNF4G SMAD3 MTAP MKLN1 TIMP2 HOXC13 ZDHHC7 TWF2 SLC35F4 ST8SIA2 ZNF362 A4GALT ISM1 AKR1E2 PEX14 SNTG1 ZEB1 PSCA TENM2 ZCCHC7 NPC1 DBP ZIC5 ZNF629 GPR146 NR5A2 ATG7 CERT1 RASSF6 ZC2HC1A H4C5 SHISAL1 CABYR PARVG ARHGAP6 SMC4 FLNB HERC5 CLMP CAVIN2 ELAVL2 ST3GAL4 CDKN1B FBXO32 MALSU1 EHBP1 TNFRSF25 KIF13B NTN4 ARSD NPY4R SPEG RPE65 SIX1 TM9SF2 MED21 LYST CCDC106 IFT46 SLC24A3 SLC20A2 YWHAQ PLEKHH3 GRB7 C1orf185 ERLIN2 CRISPLD2

Column: Table_1.xlsx-SupplementaryTable5-Unnamed_3
Caption: cells were maintained in accordance with the manufacturer’s instructions, and details were provided in **Supplementary Table 1**  Click here for additional data file
Genes (56): MYBL1 NIPSNAP2 VDR DENND2A MXRA5 ADGRG6 QKI STX17 ZNF25 COL6A3 INIP PLEKHG5 FOXD1 SYTL2 FNIP2 TMTC4 CTDSPL L3HYPDH VASN NLGN4X INHBA NPHP3 HTR1B CDK6 ULK2 TNRC6C MOSPD2 TCP11L1 GOLGA4 TMTC3 PHOSPHO2-KLHL23 IL2RA ANG MTDH TRIM5 MEF2C FGFR2 SLC44A1 MEIOB TSPAN33 AR DRC11 CSPG4 HMGN5 SSPN NUCKS1 FANCM FKBP14 TRIM6-TRIM34 GTSE1 TRIM6 DHTKD1 KLHL23 SLC4A8 PRNP RAB11FIP1

Column: Table_1.xlsx-SupplementaryTable6-Unnamed_2
Caption: cells were maintained in accordance with the manufacturer’s instructions, and details were provided in **Supplementary Table 1**  Click here for additional data file
Genes (1449): RYBP TAF1B IL12A WNT7A RYK TBX21 HMMR ACVR1C ANP32B CDH5 LRRC55 SNAI1 CYP11A1 DUSP18 CCN4 HIF1A CC2D1B FGF1 MOK TMEM51 APOBEC4 SMOX HSFX4 TFEB CDC42EP2 SHISAL1 RNF220 S1PR4 RAB3C ZNF703 CCDC8 SLA IL1RAP PPP6R3 INTU SKP1 KLF12 MID1IP1 KLHL31 LMX1A MICAL3 SEMA5A SOD3 TEX29 PIM1 SLC1A4 GK2 FBXL7 NAPG NUP58 ZDHHC18 FOXQ1 ANGPTL2 COL8A1 OR4B1 PROSER2 MAP3K1 ARHGEF37 SERHL2 COPS8 SLC35E4 ZBTB17 PI15 PI4KA IL20RB CHDH SLC8A3 ZIC4 KLF9 TMEM74 MAP4K4 XRCC1 EEF1G EML6 MAMLD1 KCTD14 ASAP2 ASB7 MATN1 ZBTB46 ATP2B2 IL6ST C1QTNF7 CMKLR1 MCC CACNG2 IFNGR1 TBX18 CWC15 LRP8 MAML2 PCNX1 BNIP1 PTPN4 PRL ZNF397 BAALC SMAD7 ADAMTS16 BBS9 IRS2 ODF1 SYNC TBC1D19 KCNK2 ZMAT4 TASP1 PTCD2 FRRS1L MGAT5B SLC29A3 RNASE10 RPS3 SLC33A1 BOC TIPARP NIPAL2 DOK1 SLC20A1 ANXA9 STAG1 FABP3 TRIM42 IKBIP GALNT12 TGFB1 ETV1 TMEM131 LIMS3 FYN MKI67 DBX1 SMIM29 CEBPA AFAP1L1 FHL2 SOX21 PRR7 BATF2 RPL22L1 DNMBP SGPL1 LBR PDE6A ACO1 ATP6V1H XXYLT1 AGPS TYW5 TBXA2R PCBD1 ZCCHC17 AZIN1 RNF144A BDKRB2 PECAM1 HAAO TMC6 UMPS RFLNA ABI2 ARHGEF11 ADAT2 NRP1 KCNMA1 ABHD16B ABCC2 ULK4 MSRB3 CDC42BPG ZNF140 H4C5 CSF1 PHEX ITGB1BP1 C3orf80 BHLHE23 PLEKHM3 FBXO38 ADCY10 SNTB1 UBASH3B TMEM163 PIK3R1 SLX4IP NEUROD2 TMEM97 IKBKB MYO10 FRK OSR1 CDIP1 TMEM184B HOMER2 DCAF13 CAV2 NAT2 NCAPG SHB HAPSTR1 RACGAP1 DLX2 GIPC2 RUSC2 GDF6 CDKAL1 CBLL2 RBMS3 POLDIP3 CDC7 PPP2R5A NDUFV2 MALT1 SEL1L3 SLC25A32 TRIOBP PARVG WWTR1 IL1R2 VPS13B RHOB ETV6 ATP10A RRM2 SIPA1L3 MFHAS1 ZNF74 HOXA6 WDR45 CROCC ETV4 GDAP1 SULF2 COL4A1 EGR3 OAT NFATC2 MREG NAIF1 SIPA1L1 STAU2 PREP TSKU WDFY4 CA8 LRP12 THEM6 EDRF1 SLC34A2 SLC23A2 DAP ST3GAL1 PRR5 SEC14L1 RAB3A HELLS FZD1 CDK5RAP2 STK32B LRPPRC MCM7 PRDM16 TNS1 MTERF1 C11orf87 PDE4C KCNS2 CDKN1A RALGPS1 NANS AASS ACTBL2 NAP1L1 LOC400499 RPL31 TES SLC35A5 CYRIB BAG3 ANP32A NHSL3 A1BG SLC25A10 COL21A1 TLK1 NDUFAF6 ZC3H12A LRTM1 TMEM40 NCOA2 ASPRV1 TMEM63A OLIG3 SERTAD2 PIEZO2 CCR7 FER1L6 HLA-G MACF1 TANGO6 ZNF395 CENPU CACNA1D C2CD4B PSD3 CENPM ETFBKMT ZNF366 RCL1 PCDH18 ATP1B3 HDAC9 FBXO31 MGAT5 ZHX2 STRA8 PROK2 RICTOR SSH1 ZNF516 FOXF2 COL1A2 TARS1 SLC35G2 NENF ETNK1 SPSB1 TCF7 WLS SACK1G BARD1 CC2D2A H3C3 ROR1 CSRNP3 SERPINI1 CTBP2 PALM2AKAP2 IL12B NFE2 CMSS1 P2RX4 DPEP1 MRPS10 ATP6V1B1 PGRMC2 MPL PBX1 DSN1 BASP1 RBM14 SLC5A10 EPAS1 EHD1 KLHL35 CCN1 DPF1 KCNAB2 WDSUB1 B4GALT4 SLC25A51 CD101 PLEKHG2 ISM1 GAS6 LITAFD GALNT3 CBL GGTLC1 SMAD3 RNF216 TP63 ROPN1L B9D1 REP15 PDGFRB ADGRF5 FN1 TMPO SPCS2 LHFPL7 CP CCDC42 BNIP3L RPAP3 STIM1 NCK2 SOX14 CD180 SLC24A3 CTNNB1 ABLIM3 LTBP1 APOLD1 EXT1 RANBP3L FAM193B PUM2 STK3 FRMD3 FABP5 QPCT PRIM1 UGT1A5 MGRN1 SLC7A11 TRPM3 RPL27A NLK CLSTN2 HADH ARHGEF39 ADGRA2 ATOH8 CDNF DOCK10 RRM1 MAFF KTN1 HSD17B4 JUN CREG2 MGLL PFKP NARS2 MRPL44 GFOD2 GAP43 RGS3 H6PD MEF2D CLEC16A PREX2 SLC4A4 APOC1 GDPD5 TSPYL5 ARHGAP35 SLC4A3 VDAC3 LBH PRR5-ARHGAP8 YIPF3 SLC2A4 ELMO1 RETREG1 SOCS5 IRF1 CASP8 TOP6BL CCND3 NOL11 ADARB1 RND3 ENC1 ZFYVE9 CPQ CCDC80 ERRFI1 KLF10 FST NUP35 TLNRD1 ISYNA1 DST CLEC3B IL37 UNC13B DBNDD1 OPRK1 PMEPA1 MPZL1 STARD3NL CACNA1C CLDN23 ETV5 DCTN6 CXCR6 HECW2 UNC5B ARHGAP22 COPZ1 TBXAS1 TSSK1B GXYLT1 KLF13 VCPIP1 SDF2L1 CTNNA1 HS3ST3A1 SLC45A1 PLSCR5 CRTAM A4GALT RNF24 EXOC1 EPHX1 CCNL1 PAG1 SFN STX16 HPCAL1 TIE1 DOK5 CDCP1 MALL GATA2 GLUL PPP1R42 KMO TRERF1 JCAD MAT2A PDE3B PTCHD4 AGO2 PLEKHF2 MFNG CDK20 ICE1 SELENON ADH7 KCNG4 JADE1 MYT1L ARL2 FSCN1 FAS ODC1 MUC5AC GPC1 TRPS1 ARHGEF17 ERN1 PPP2R1A COL17A1 DDHD2 SRSF3 ZZZ3 HSD17B6 MMP20 SCFD2 ITGA4 NECTIN1 RAB22A DCP2 TRIO ST7 TRIM55 PLCH2 CREBBP COX6C DEGS2 DYNC2LI1 SMIM18 NPAS1 WFIKKN1 SEMA7A ANXA2 MPG C14orf132 AKR1E2 RPRD1B ANTXR2 IGSF23 CBLL1 DENND2B PABPC4 AXIN2 RARB PTK2 JAG1 UNKL ZFP91 RBM43 ADGRB3 ATP6V1E1 MSH5 SOX6 MAPK8 RMDN2 SULF1 MLH3 SLC7A4 CPA4 DENND3 OR5AK2 EGFL7 SERPINB6 TRIB1 HTR4 ALDH5A1 TJAP1 MDFI ARHGEF16 CRLF3 LCLAT1 B4GALT5 WARS1 NPRL3 ADGRF1 SECTM1 MRTFA NEDD9 PRPS1L1 TMEM270 FAM110B RPH3A TRPA1 CORO1C TIMM22 PNP SOCS1 BCL2L14 PFN2 OLFM2 SH2D6 RIN2 SH3RF3 ZNF425 CHML GCGR ABR KLC2 TRAF3IP2 TSTD2 ZFPM2 SIPA1L2 PDHX TNRC6C TBCEL RGS12 ADAMTS14 GMPR PKP1 MICU3 SH2B3 BOD1 TSLIG3A ST3GAL5 FOXP1 ASCC3 STIM2 PRRX1 TCIM TFAP2D PTGFRN C1orf21 SNX31 MAPRE2 LRATD2 DCAF17 GTF2IRD1 OXR1 AMOTL1 GPHN FBLN7 DEPDC1 ITGB5 EYA2 CORO2B BMP10 LRRC28 COX10 SMC6 DUSP19 CDH13 LMNB1 GPR17 CASQ2 VEGFA XDH AMPH TINAG ASXL1 EPG5 ZNF618 CLIP2 MOB3C PRKCH TG EVC2 BANF2 IRX6 CORO7 GKN2 LSG1 GGT5 SNED1 H2BC13 YBX2 ANGEL1 LONRF2 BIRC5 TPST1 SNX19 WHAMM XRRA1 SLCO2A1 WNT5A RPS6KA2 SLC9A9 MMP7 PPARGC1B CSNK1D TTLL7 PTGIS SWAP70 NR2F2 CORIN RDH10 COL16A1 SMIM2 BAHCC1 FZD6 BRF2 SCUBE3 ZMIZ1 YTHDC2 CRYBB3 ELFN2 EIF3D DCAF16 GAB1 PRF1 DSP ATOSA NUP50 USP48 TNS4 PDE10A ATF3 RAB6B FOXI1 KCNU1 CFAP418 ARHGAP25 CFAP251 PLD1 COL6A3 PEX5L FGGY RERE PDZRN3 PARVA UGT1A1 AAGAB CYTH1 RPL39L POU5F1B PTPRJ CEACAM20 ASH2L ATP5MJ BMAL2 MRTFB TAC4 ETFA KRT79 PPP5C LDB2 TRIM29 TFAP2A CAGE1 LAMB1 EIF3H USP13 BEGAIN ATRAID AP4M1 ATP5MGL ANLN ZC3H3 HGFAC KCNAB1 FKBP9 HSPA9 ASIC5 HOOK1 C1GALT1C1L HSF2 ACKR3 GRIK2 MBP PRAF2 IL1B MKNK1 GRIK4 P2RX6 MATN2 CRPPA TGFBR3 CILK1 SMCO2 LAPTM4B KDM1A ESM1 ABI3BP DCUN1D3 UPK3A PENK SLC39A11 PRKCE PELI1 ZNF532 PARN ABLIM2 TNFRSF11B PNOC MAFA PRDM6 PSMG1 PIGM USP38 ATP9A PIN1 EVL ZMYND8 WNT2 ATXN2 GOLPH3 SLC9A8 AMOTL2 EPN2 ANKRD46 BMP8A CPXM2 GPBP1 TANK EBF2 TCF23 SLC1A3 GYG1 RPL9 P3H2 ATXN1 NDRG1 NQO2 ITGA6 CFAP44 DNAJC5B INSC FAM9C PGS1 STXBP5 AOAH PCOLCE2 GDNF PMAIP1 DBN1 VWA7 GBP3 RIT2 TM4SF19 MYH10 JUP DOCK2 NT5C1B-RDH14 ACTG1 POLR1A NUDCD2 DHX35 LINGO1 TEX2 GNPTG CEP120 EMC2 TM4SF4 MCHR1 ADNP DEFB112 ZC3H8 KCTD7 UST TMEM266 ZKSCAN8 PEPD HK2 UBE2V2 SLK SMC4 RGS20 DISC1 EXOC2 ZPBP2 INHBA CNOT4 LGALSL CUTC TCEA1 NR6A1 NAT10 NCOR2 COLGALT2 CHST15 KIF3B SPDEF CST5 SPEN STRA6 THY1 ZSCAN22 TMEM160 PLCL2 CLXN WDR70 ECHDC3 HLTF PRDM14 FAM20C SPIN1 RASL11B FYB1 TPRG1 SVIL CHCHD6 GJA1 ADAMTS12 CAMKK2 GINS1 C2CD4A FGD2 ILRUN CHD6 ABCC3 SLC7A14 TMEM132B LPXN RPS16 RAB2A FKBP4 ZNF236 ELL GC GSDME PELI2 TMEM53 H1-2 CCDC87 ULK2 PRSS22 HJURP CCDC97 TAF8 FERD3L SLC7A10 ZFP36L2 SERBP1 MKLN1 GOLIM4 CPNE7 SH3PXD2A DGLUCY HSPA4 UHRF2 PDE7A POLR1F DDHD1 SLC38A4 RELT ASPH SMOC1 BMP4 ARFGAP3 CENPF CHST2 TNP1 DGKB TMEM63B TXN2 TSPAN2 VAPB NTSR1 GCLC SMIM19 DNAJB8 TMEM212 NPVF TBKBP1 TMEM230 ADCY9 MLPH CKAP2L HNRNPLL FEM1C IGF2BP3 POLE4 SMIM21 CLVS1 DHRS9 NPR3 STC2 KLHL7 FEZ1 PDE4D NKX2-5 ADGRB2 ANKH BID ZDHHC2 WNT7B CARD10 APCDD1L IRF2BPL ITGB1 OTUD7A CEP135 RASGRP3 FNDC3B DGCR6L MALSU1 TOMM34 DRD3 CALCOCO1 MSC ATP6V1C1 CDC42EP1 CNOT7 NT5DC4 ASAP1 TPM1 INPP5F LIFR MFAP2 M1AP LIF TASOR ANKRD40 PDP1 ADHFE1 CSGALNACT1 GADD45A MTCL2 BPNT2 LOXHD1 FYCO1 NPHP4 ELN ARHGAP12 ELOVL1 USP7 GRAMD4 ZC3HC1 POLR1H SAT1 NR5A1 EIF3E DMRTB1 SLC35G4 TICRR EFHD2 UPK1B RASEF SLC6A6 POLB PIGV ZEB1 EFNB2 PDZD2 ZNF575 ZNF704 EDEM3 ADGRV1 SPRY4 ZFAT TPCN2 ACSS2 TENM4 TGOLN2 CEP112 STMN1 SUB1 RAP1GAP MED30 TCP11 RNF152 PITPNC1 ATP10D LPP FSTL4 CYP1B1 ARHGEF7 EPHB2 KLF14 ABCC4 ACVR1 SAMM50 LGI2 MGME1 REXO5 ZNF80 CDH11 OTULIN ANAPC13 GSTA4 ALS2 HORMAD2 TMEM65 RBM19 TMEM14A HMGA1 ACSL1 TXN RAB28 NRAP CEBPG NFIB SYT4 RMI2 NT5E BCAS4 THRSP CDH1 APAF1 TCF7L1 TMOD1 ARPP21 PLA2G6 LSM1 MED8 AHCYL1 SERPINE2 PMP22 VASN ADAD2 TFAP2C TRIM22 BCL7A KCNN3 LMO2 TBXT RAPH1 SCARB1 RASSF2 YWHAQ MYC ST8SIA5 FBLN2 PDE4A PLLP FBLN1 CDH20 LRP5 PKNOX2 CDC42EP3 RNF114 PPM1B TOX RFX8 MYBL1 WDR20 CYTH4 SH3TC1 SLC38A2 HAS2 NFE2L3 IMPG2 RAF1 ZC3H12C SLC22A5 JARID2 YTHDF1 MCRIP2 GPR68 UBR5 PCCB KCNN2 SASH1 NYAP2 DIRAS3 MTMR7 H3C12 ZAP70 CCBE1 CELSR1 MEAF6 THRB JAK2 HABP2 PEAR1 TM4SF18 TMEM255B PRDM1 NAV2 HBZ ASCL4 BLM H2BC14 NBPF3 CCDC81 BRINP1 CRTC3 NUCB2 MARCKS HYCC1 MEF2A CHRAC1 CASD1 PEX10 DHX8 PXDN NCAPD3 CRISPLD2 QTRT2 EGFLAM OSMR PTPN14 MAP2K5 SHROOM3 NT5C3A TMEM132C MXD1 FGF5 SLC45A4 CCND1 AIG1 CARM1 EEPD1 DTNBP1 TBC1D5 ADAR PPP1R13B MYLIP EHD3 AGXT CBLN4 CD7 ACER3 PARP12 SERPIND1 MUC17 NINJ1 BMP7 DTL MOCS2 MTMR2 BAIAP2L2 UBE2U AHNAK DDX10 GRK7 BPI ELAC2 BCOR CAPRIN1 MPC1 STN1 ATXN3L CDK14 ABTB2 CDK12 PRAG1 BBX GOSR1 TTC32 HMGA2 PTGFR SALL1 MAFB MTCL1 GSS SPATA2 IL16 KY CYP2R1 PPP2R2A ADAMTS15 OMA1 PPIF BMPER NF2 IFT80 KHDRBS3 TEAD1 CTSL SLC26A4 H3C10 DDX41 ECE1 SPATA31E1 ALDH1B1 H2BC17 ADCY8 ARPC1B CPEB4 VAX2 PARVB GARNL3 ICAM2 GNA15 CCDC112 NIBAN1 FOXC1 GARIN2 SUSD2 SRR KCTD18 SOX9 MINDY1 NIPSNAP1 TSC22D2 SACK1B WSCD2 H1-0 SOX4 ATAD2 GCNT2 ZC2HC1C TLN2 PPFIBP1 AKR1C1 LYZL1 CDK15 AMPD3 SBF2 NGF PAQR9 MYSM1 LHX5 UBE3A DNAH17 GRIP2 EEIG1 SMYD2 MUC6 OAS1 ZNF766 H3-5 HIC1 PIWIL4 ARPC1A EFCAB7 HS3ST3B1 GLIS1 DAB2 RFX3 TNIK RBPMS TAPT1 GIGYF2 SLC25A18 SNX18 IGFN1 TANC1 UGDH H2AC17 KIF16B AKAP13 TDO2 C9 GMNC DLD BET1 SUGCT TMEM158 ABTB1 ALDH3A1 ZNF438 CCDC33 ATL2 HSBP1 FRMD4A MCFD2 TXNDC16 SLAMF9 SEC11C ALDH1A3 AFF3 GSDMB LEF1 ATXN10 NOTCH1 CD44 GLDC HMG20A GORAB ZG16B TAS2R1 ARHGEF3 EPB41L4B AK5 TLE1 CTIF PEBP4 GRIN2A IRX5 SIGLEC15 STK17B MYH9 GEN1 ETS2 ZNF648 KLHL25 ATPSCKMT PPP4R2 UBE2H DDAH1 GPR137C TGM2 P3H4 MTDH TBC1D24 BTBD3 YIPF2 RAD54L2 PLXNA1 UGT1A6 LANCL2 JAM3 HOXC13 MCCC2 MMUT SOX5 ME3 RBMS1 ARRDC3 GLIS3 AMIGO2 COL15A1 ADM TBC1D8 PREX1 TRMT10A GSDMC FZD5 MYO7B DLX4 EGFR MTFR1L SPATS2L PTPN3 SSR3 POLA2 TRIM5 VANGL1 INTS10 SEC13 CCL22 ZDHHC7 PGM1 TNFAIP8 EBF1 ABCB11 MEOX2 SLC14A1 FOXL1 PTPRU TMEM67 ERVFRD-1

Column: Table_1.xlsx-SupplementaryTable6-Unnamed_3
Caption: cells were maintained in accordance with the manufacturer’s instructions, and details were provided in **Supplementary Table 1**  Click here for additional data file
Genes (137): E2F8 TNRC6C PTGIS ISM1 GTSE1 TOP2A SLC2A12 PLEKHA6 FNIP2 NPHP3 IDO1 QKI NUF2 H2AC8 MMS22L PDHX MBOAT1 TMTC3 INIP INHBE ADAMTS15 ISLR CYP39A1 FBXO48 GOLGA4 OSTM1 SNED1 IGFBP4 CCDC14 GPR15 CYTL1 DYNLT2B HJURP IL1RAP LMNB1 RRAD NUCKS1 RFX8 SLC14A1 ANKRD26 TFAP2D HHIP TXNIP DGKE BRCA2 FBXO36 HMGN5 IL16 MEGF10 NRROS PI15 ICAM1 CMKLR1 CYP2S1 SLCO2A1 ZNF792 PCSK5 RAB11FIP1 MCC RPS6KA5 GRAMD1C DEPDC1 MOSPD2 H3C13 CKAP2L VIPR1 CTDSPL DHTKD1 SECTM1 NCEH1 MTDH COL15A1 ITGA8 RBL1 SKA1 CHRNA5 H2BC9 RGS14 IMPA1 CEP135 CNTRL CYTIP STK26 DDIAS SLC44A1 SMC4 CACNA1G SLC12A7 PYGM TSPAN13 H3C3 MANEA ZNF704 AASS NQO1 DEPDC1B WT1 NEMP1 CMKLR2 C9orf72 CA8 ASS1 SLC1A1 PAPPA2 SELENOP H3C1 RASSF7 CYTH4 SLC26A4 TNFAIP8 TMEM156 FOXD1 H2AC16 H1-3 ISLR2 ACBD7 H2AC17 EGR3 NFKBID LRRC15 BIRC3 DHRS3 PEX5L ZNF714 CENPE PHIP GDF15 H1-1 STX17 H2AC4 CCDC18 FAM111B CCDC152 DBF4 SLC6A6 SCN2A MCM10
